Paper: PMC8379347
Source: Rummagene, which extracts columns of genes from supplementary tables. Genes are given as human symbols even where the study used another organism, and not in the table's order.

Column: main.nxml--Gene_symbol
Caption: and 395 down-regulated genes in the TDM group. The significant genes are listed in **Table 2**  Important differentially expressed genes (DEGs) between control and TDM-treated cellsBGNCOL8A2ADAM19COL11A1MEGF10SERTAD4ANKRD1KISS1COL10A1XYLT1NPTX1SLC16A6MMP3TNFRSF1BMTUS1PREX1SNCAHGFCYP2S1TMEM100
Genes (20): COL10A1, MTUS1, MEGF10, CYP2S1, NPTX1, XYLT1, TNFRSF1B, SLC16A6, ADAM19, KISS1, COL8A2, SERTAD4, PREX1, COL11A1, SNCA, TMEM100, MMP3, BGN, ANKRD1, HGF
